Paper: PMC5454318
Source: Rummagene, which extracts columns of genes from supplementary tables. Genes are given as human symbols even where the study used another organism, and not in the table's order.

Column: onc2016445x7.docx-1-Gene
Caption: Click here for additional data file
Genes (6): CCNA2, E2F1, EP300, GAPDH, TFDP1, USP24
